Gene lists read by software from the paper's tables and supplementary files (Rummagene). Names were converted to human gene symbols, whatever the organism studied; row order is not kept.

Genes (6): SV2B FEZF1 MIER3 CECR2 TWIST2 OCA2
Column: genes-16-00876.nxml-Table_2-Replication_1

Genes (6): GRID2 CACNG3 NOS3 ELAVL2 OCA2 ESRRG
Column: genes-16-00876.nxml-Table_3-Unnamed_3

Paper: PMC12386167
